Paper: PMC6557713
Gene lists read by software from the paper's tables and supplementary files (Rummagene). Names were converted to human gene symbols, whatever the organism studied; row order is not kept.

Column: v1.xml-Table_1-Unnamed_0
Genes (6): DMBT1, FCGBP, MUC6, TFF1, TFF2, TFF3
